Paper: PMC2699368
Gene lists read by software from the paper's tables and supplementary files (Rummagene). Names were converted to human gene symbols, whatever the organism studied; row order is not kept.

Column: v1.xml-Table_1-Bos_taurus
Genes (19): MT-ND1, MT-ND3, MT-ND4, MT-ND4L, MT-ND5, MT-ND6, NDUFA1, NDUFA11, NDUFA13, NDUFA6, NDUFA8, NDUFB1, NDUFB10, NDUFB11, NDUFB2, NDUFB5, NDUFB8, NDUFB9, NDUFC1
